Gene lists read by software from the paper's tables and supplementary files (Rummagene). Names were converted to human gene symbols, whatever the organism studied; row order is not kept.

Genes (27): ABL1, ATP6V0A1, ATP7A, C1QB, CD59, CDC42, CNPY3, DYNLL1, LAMTOR1, LAMTOR2, LPCAT1, NCSTN, P2RX7, PDZD11, PSMD13, PSMD2, PTPN4, RIPK1, S100A11, S100A12, S100A9, SNAP29, TBC1D10C, TEC, TLR4, TRAF3, TRAPPC1
Column: 13071_2022_5164_MOESM14_ESM.xlsx-Sheet1-Unnamed_2
Caption: regulated by seven miRNAs in subcluster K15, of which five targets including TRAF3, TLR4, S100A**14**  Additional file 14: Table S13. miRNAs in subcluster K15 regulating the gene expression in the innate immune system pathway (R-SSC-168249) enriched by the Reactome pathway

Genes (21): BATF, CD180, CD40, CD40LG, CMTM7, CTPS1, CXCR5, FOXJ1, GPR183, IL13, ITFG2, MMP14, MZB1, POLM, PTK2B, PTPN6, SASH3, STAT5B, SWAP70, TBC1D10C, TGFB1
Column: 13071_2022_5164_MOESM15_ESM.xlsx-Sheet1-Unnamed_3
Caption: seven, and 14 target genes that relate to B cell activation, respectively (Additional file **15**)  Additional file 15: Table S14. miRNAs in subclusters SOM1, SOM17, and SOM25 regulating the gene expression in B cell activation (GO:0042113)

Genes (50): BMP7, CCL1, CCL17, CCL19, CCL21, CCL25, CCR2, CD27, CD40, CNTFR, CSF2, CSF3, CXCL12, CXCL14, CXCL16, CXCL9, CXCR3, CXCR5, EPO, FAS, GDF10, GDF2, GDF9, GH1, IL10RA, IL11RA, IL12RB1, IL13, IL17F, IL17RC, IL1A, IL20RB, IL21R, IL27RA, IL2RA, IL2RG, IL7R, IL9R, INHBA, LTA, LTBR, OSM, RELT, TGFB1, TNFRSF11B, TNFRSF12A, TNFRSF1A, TNFRSF4, TNFSF13B, TNFSF9
Column: 13071_2022_5164_MOESM17_ESM.xlsx-Sheet1-Unnamed_3
Caption: and CXC subfamilies, class I helical cytokines, class II helical IL10/28-like cytokines, IL1-like cytokines, IL**17**  Additional file 17: Table S16. miRNAs in subcluster H2 involved in regulation of the cytokine–cytokine receptor interaction pathway (ssc04060)

Genes (5): IL10, IL1B, IL2, IL4, IL6
Column: 13071_2022_5164_MOESM18_ESM.xlsx-Sheet1-Unnamed_1
Caption: of miRNAs (ssc-miR-328, ssc-miR-30c-3p, ssc-miR-129a-3p, ssc-miR-139-3p, ssc-miR-30b-3p, ssc-let-7a, ssc-let-7c) in subcluster H3-K17-SOM1 (Additional file **18**)  Additional file 18: Table S17. miRNAs in subcluster H3-K17-SOM1 regulating the expression of genes related to interleukin production

Genes (19): ARHGEF2, CCL21, CD40LG, GHRL, IL18RAP, LBP, MAP3K7, NOS2, PHB1, PTPN6, RPS6KA4, SASH3, SCIMP, SRC, STAT5B, SYK, TBX21, TIMM50, TNFAIP3
Column: 13071_2022_5164_MOESM18_ESM.xlsx-Sheet1-Unnamed_3

Genes (6): CCL25, CDC42, CXCL12, CXCL14, CXCL16, VEGFD
Column: 13071_2022_5164_MOESM16_ESM.xlsx-Sheet1-Unnamed_3
Caption: activity (GO: 0008009) were specifically enriched by SOM9. CDC42, CXCL12, VEGFD, CCL25, CXCL14, and CXCL**16**  Additional file 16: Table S15. miRNAs in subcluster SOM9 regulating the gene expression in leukocyte migration (GO:0050900) and chemokine activity (GO:0008009)

Genes (6): KRT1, KRT14, KRT15, KRT17, KRT18, KRT3
Column: 13071_2022_5164_MOESM2_ESM.xlsx-Table_S1-Unnamed_1
Caption: 0.05 by the target genes of the miRNAs in nine K subclusters, including K1–3, K1**2**  Additional file 2: Table S1. The significantly enriched GO terms for predicted target genes of miRNAs in different subclusters by K-means clustering

Paper: PMC8851844
